Paper: PMC7934265 (part 1 of 4)
Gene lists read by software from the paper's tables and supplementary files (Rummagene). Names were converted to human gene symbols, whatever the organism studied; row order is not kept.

Column: 13195_2021_Article_794.nxml--Gene_1
Caption: interactions were identified (PFDR < 0.05) by logistic regression. The first interaction was between rs6952**3**  Significant genetic interactions with a false discovery rate (FDR) < 0.1ARHGAP15RAMP3NSMCE1DDX56; TMED4WNT8AFAPTMED4
Genes (6): ARHGAP15, TMED4, RAMP3, WNT8A, NSMCE1, FAP

Column: 13195_2021_794_MOESM2_ESM.xlsx-Table_S2-Unnamed_19
Caption: genome-wide association analysis (GWAS). No genomic inflation was observed on the Q-Q plot (Figure S**1**)  Additional file 2: Table S1. Nominal significant SNP-SNP interactions (BOOST). Table S2. Nominal significant SNP-SNP interactions (Logistic regression). Table S3. Nominal significant SNP-SNP interactions (Joint effect). Table S4. Co-expression and eQTL analysis of significant genetic interactions (FDR < 0.1). Table S5. Selected genetic interactions that showed non-random prediction in both ADNI and ROSMAP
Genes (2306): ALG8, CADM1, TRAPPC9, NALCN, ZC3H11A, KRT75, TGOLN2, CDC5L, CHD4, EGFLAM, STT3B, SDC2, RAPGEF4, NHLRC2, APOB, CDK19, CHN2, CPN2, SOX5, FNDC7, RIMS2, GLO1, PPA2, ULK4, DAAM1, ITGB5, VPS13B, FOXP4, ATP8A2, SEC22A, SLC5A6, LDB1, ARHGEF10L, CSRNP1, CA3, STIM1, DSCAML1, CNOT12, MGAT4A, TJP2, BAZ2B, RYK, TXNDC8, PLCL2, LDLRAD3, METTL13, CDKL4, RAB8B, PIP5K1B, MROH2B, DEUP1, ASTN2, BABAM2, BRD8, DOCK8, SSR1, PHACTR2, MYPN, FST, SCN3A, PURG, SYNPO, COL28A1, RNF150, AP3B1, KIF26B, MYO3B, BRPF3, CALCOCO1, LAMB3, ODF2L, ADCY8, PFN2, TTLL11, CXCR4, FTCDNL1, EPHA3, SERPINI1, TP63, ALMS1, MCIDAS, GRM8, ZCWPW2, VAV3, IPPK, DCDC1, CYRIA, OSR1, PLEKHA6, NCKAP5, SCML4, SGK1, NPBWR1, PAM, ATF6, UBR3, INPP4A, CASD1, MRPS22, DOCK5, SLC44A5, MUC6, UTP23, CYP7A1, HTR7, PEX7, LHFPL3, WDR35, VPS35L, NAV3, C9, SLC22A10, GHR, WWP1, SGCZ, SORBS1, PDE3A, SOSTDC1, KRTAP5-8, TBX15, KCNH5, STK39, TLK1, TRIM24, NCOA1, TMEM178B, PPARGC1A, ZBTB20, COQ5, CLCA2, IKZF1, IKZF2, ADCY3, FAM194C, PHF21A, AXDND1, CNTLN, CARMIL3, SLC12A8, ZEB2, ITGB3BP, FLNB, MTUS2, SQOR, DENND2A, CAV2, ARHGAP26, CDC42BPA, BACH2, STEAP2, C2orf76, RBM24, ZNF592, PLEKHA7, ERICH3, PRELID2, SEMA3C, ZNF804A, FGF18, CAV1, GABRB2, FCRLA, PDGFD, PKD2L2, FSTL5, SHISA9, MYO1G, PRCP, GRIN2A, BCAT1, P3H2, FGB, DCLK1, TWIST1, RIMS1, GPATCH2L, ADAMTS14, SOBP, PCP4L1, BCL9, CA6, SPEG, DROSHA, PANK4, FHIT, GAP43, TRIM9, SHOC1, SLC24A2, ADGRL3, VDAC1, DLGAP1, COL27A1, PSMB7, NEDD4, KCNQ5, MAST2, DDAH1, FMNL2, CCDC148, SGPL1, KCNS3, HK2, PRRC2A, CMPK1, PLCL1, SLC9C1, HDAC9, NBEAL2, RERE, ADAMTS18, ADD1, EIF4E3, ATG2A, HIGD1A, LYPD6, RUSC2, PPP1R1C, ALS2CL, YBX3, ITGA9, ARHGAP18, EPS15, ARHGEF37, SSBP3, SEMA6D, C16orf95, SLC28A3, SMYD4, EPHB1, MAGI2, CNIH3, HS6ST3, FOXL1, DNAJB5, ENTREP1, WDR47, TANC1, PAX7, PTGER2, KMT2B, TG, WHRN, ST6GAL2, SEMA4A, NFE2L1, MAN1A2, PGR, GPC5, MFHAS1, NEGR1, ITIH1, THRB, GALNT17, PCSK7, DAB2IP, CYP20A1, ALDH1B1, LIN28B, LRGUK, PLEC, MAP7D1, GALNT7, MICU2, FAM13B, CALCOCO2, ZKSCAN1, LRPPRC, KLHL3, TRIM62, DTNA, PLS1, RARG, SLC1A2, CACNB2, MCCC1, ADAM12, THBS1, GALC, KCND2, UPK3B, DDX31, DRD3, HK1, UVSSA, GPD1L, SOX6, ITPR3, ABCB5, DACH1, PHGDH, CNTN2, SPOCK2, FAM13A, NIPAL2, IL5RA, CNTRL, RBMS2, WDFY3, ABCA1, ITGA7, COL14A1, VPS8, DHX57, CD96, HTR3B, NFIB, LYN, SYNPR, CENPQ, ATP2B4, STC2, USP31, COL16A1, ZNF423, FBN2, SLIT2, FOXP1, MUC4, MBNL1, AGAP1, MAPK14, DNAH1, ENOX1, SCD5, NPC1, CD247, UNC13C, RGL1, CABCOCO1, MOB3B, TFEC, LCLAT1, SENP5, KRT32, OPRD1, LRP2, GRIA1, PTPRD, EMX1, FBXO30, PKHD1, CEP120, PTPRF, UQCC6, OTOF, CHST11, LRRC55, TMCC2, PDIA6, MYOF, FAM178B, PDE11A, TEX35, MOCOS, ALAS1, MTUS1, LYPLAL1, FOXO6, CAMK1G, QRSL1, MECR, SYNCRIP, ATXN1, LIN54, TRIM33, PRICKLE2, OR10X1, TLE1, CLSTN2, GABRR1, ARRDC4, PLPP3, TFDP2, SNX11, ARHGAP24, CTNNB1, TMEM247, GNAQ, NPAS3, ELMO1, MARCHF4, ZNF365, DOCK3, RBM27, KRT5, UNC5D, OR4C46, JARID2, REST, HS3ST4, PCDHA1, ZNF704, OR11L1, ANTXR2, PBX1, GALNT2, PRDM16, PLPPR1, ZNF385B, COLGALT2, CNTN4, OR5A2, MPHOSPH10, KCNC1, GMDS, FRMD4A, EFNA5, HSD17B4, PIEZO2, C2CD3, PEX5L, VRK1, BTG2, CHI3L1, CNGB1, OR2M5, CDC73, ACTRT2, CPB1, ASTN1, IGF2R, NFATC4, NR5A2, RYR3, OR1S2, RABL3, ARSB, LRRC31, SGIP1, CNTN6, SACM1L, LMOD1, HSPB3, RGCC, PALLD, C1orf21, ZMIZ1, TNFRSF10D, FBLN5, FOXJ3, VARS2, CHRM3, WDFY4, RAB1A, ITGAV, GLRA1, KLHL24, DOCK4, UBE2K, EVC2, ATG5, SMPDL3A, STOX2, RETREG1, CDCA4, LRFN2, STXBP5L, PRTG, ADAMTSL1, ADAM9, RSPO2, N4BP2, TAC3, WRN, PKP1, HMCN1, SLC38A1, PDE10A, SLCO2A1, TRPM7, ZBTB2, MET, NHSL3, NSMCE1, HTT, EHF, ALPL, TBC1D8, SCN5A, GLIS1, DAPL1, CAMTA1, PSMD14, SKAP1, MGMT, TOGARAM2, OR2A2, WDPCP, MVB12B, NRG3, ABCB11, CDA, NPPC, BCO1, KIF1B, CDIN1, KIRREL3, DLGAP3, POLR1E, USH2A, VWA8, HDAC4, COL15A1, CSMD3, KCNMA1, PRR16, TPRG1, EFNA3, DNAI3, CARTPT, COMMD2, DNM3, ZDHHC21, ETV1, BCHE, ZFP37, KBTBD8, TASOR, ZNF684, ZBTB7C, PTPRN2, FAM174B, FAM184B, CPNE5, ANKRD28, SLC10A7, ANKFN1, TMC1, COL1A2, CDH8, FAT1, ATRNL1, MYO1B, TCF7, NSD3, ANKS1B, ATP8A1, DNAJC15, FAM81A, NFASC, PDE1A, LMX1A, NOS1AP, RHOBTB1, ZCCHC4, MALRD1, ADCY5, FGF10, SPATA6L, CCDC30, SYNPO2, RNF144A, SORCS1, MB21D2, PAPOLG, CLIC5, IQUB, TSHB, CCDC171, VPS26A, YEATS2, KLHDC7A, MAP1A, HTR3D, NCALD, OTUD7B, CRLS1, AKAP6, MON2, FAM107A, PHC3, NUP133, IQCJ-SCHIP1, ALG6, EBF2, RBMS3, EPHA4, CSMD1, LIN52, RHOJ, TEKT5, CPSF6, TLL1, NEK10, GALM, GPX7, PATJ, SEC23A, GSK3B, ETS1, TBCA, POP1, MAML3, PHC2, TNXB, ELP3, HHEX, CFAP299, SLC7A2, ITSN2, GTF2A1, KLF7, SOCS7, FCGR2A, RHBG, UPP2, SERP1, FREM2, ADAMTS6, GPRC6A, DIPK2A, WNT2B, PLEKHG4B, LGR5, GALNT14, GRID2, NRAP, ARHGEF19, QTMAN, AKAP19, PRKCB, SIDT1, MICAL2, RNF10, DNAH14, KLHL29, RTKN2, CTNNA3, DTNB, ST8SIA2, SLC25A21, B4GALT1, ABCC2, EIF2S3B, ST18, PDE1C, GALNT6, NUP54, MYOM3, EGR2, OR2M7, SAMD5, ENPP2, SLC9C2, GSN, NUP98, GALNT13, EYA3, IMMP2L, TMEM260, HFM1, PARVA, TBC1D5, LTF, ABT1, KCND3, OR2B2, TAF2, USP34, CACNA2D2, ESYT3, TLR1, NR4A3, HS3ST2, CATSPER3, EIF5A2, NRP2, EFCC1, FARS2, ORC5, SYNE1, TRHDE, SYTL3, SPATS2L, DENND1A, MYRIP, PARP15, SLC40A1, ZNF683, ZBBX, LBH, FANCI, FEZ2, DNAI1, MED27, UBQLN1, SND1, ADAM19, FOXQ1, SLC6A1, KRT83, PRDM11, SLC49A4, CPNE3, OR4C15, SDCCAG8, TESK2, NFAT5, PRUNE2, DAO, ATP6V1E2, CCN1, IPO5, LIG4, CRIM1, IGF1R, DPP4, WDR70, INPP5A, ARHGAP25, MARCHF3, WNT5B, GPR155, ZFPM2, RBM33, LAMC2, FIGN, CDHR3, ALG14, FSTL4, TACR1, DCAF6, WBP1L, KSR2, TMTC1, ARB2A, ANK2, ERCC8, HBEGF, LIPF, RORB, AKIRIN1, GATA4, CNTNAP5, SPMIP4, KALRN, PCDH15, HSF2, LGR6, KIAA0825, CLEC16A, ABI3BP, CAMKMT, EYS, PDE7B, ZNF804B, PKDCC, PLEKHG3, TNKS, PLA2G2C, ATXN7, ATP6V1C1, NAV2, LRRTM4, CEMIP2, MTA3, RHBDD1, FSIP2, QRFPR, PDE6C, SMC5, PPL, WNT16, BTRC, SPATA16, HS6ST1, DPF3, SUPT3H, UBE3C, NCAM1, VPS13D, IRF5, FYN, MAPKAP1, SBF2, CTTNBP2, ZNF366, COL19A1, SNRK, UBXN2B, PDE2A, SIGLEC15, NLGN1, SUGCT, REEP1, HACD1, BRD10, PDGFC, TEX26, IQSEC1, NOL10, KCNAB2, GFPT1, TNC, LCA5, SIL1, PELI1, UNC5C, OR4D2, MCTP2, PEX14, EPB41L2, TUB, MTTP, FER, KANK1, WNT4, REL, EPB41L4A, SALL3, PRRC2C, PRSS38, ZNF638, PLD5, DSE, GNG12, TBR1, C6, DUSP10, DMAC1, PIK3C2B, POGZ, GRIK2, ZIC1, APBA1, PTPRO, EBF3, RAD51B, ARHGAP15, SHISA3, FAM81B, TGFA, STPG1, MYLIP, PTPRE, PLEKHA5, DAB1, CSMD2, WDR25, OLFM2, FAM20B, ZNF618, OR8D1, KDM4D, SASH1, CPED1, PTCHD3, EIF5B, PRMT6, ERI1, CNTN5, STXBP6, CEP128, MAN2A1, CEP63, WWC1, DRC1, STEAP1B, DMRTA1, SUSD4, ACTN2, SNORC, EGFR, RALGPS1, CCDC80, NEUROD6, VTI1A, EVI5, MLXIPL, HACD4, MAP3K19, ASAH1, P2RX7, PAX4, CYTH3, AK5, LMTK2, CRACR2A, SCAI, FTO, TSPAN9, PACRG, MECOM, SULF1, LIMCH1, LSP1, ZBTB38, IDE, CASZ1, SPHKAP, COP1, NEIL3, MGST3, SKIL, TMEM128, DNAH2, ZNF608, CRYGC, CACNA2D1, STK3, MDGA2, KLHL27, MCC, AMPD3, WARS2, GRHL1, KRT4, SATB2, SV2C, ADARB2, ATF3, KIRREL1, DIAPH3, MTMR7, SPAG17, ADGRV1, PROM2, MS4A6E, LTBP1, PARP9, FRMD3, YIPF5, MDGA1, SLC35F3, PXDNL, CFTR, SSBP2, EPM2A, DLGAP2, SPTLC2, ARHGAP42, ZNF521, BCL11B, ELAVL2, PHACTR4, PDZK1, MSRA, PTK2B, DLG2, ILDR2, PRKACA, TSPAN12, TNN, PRKG1, DGKB, SLC35G2, KIF20B, IGSF11, DCHS2, NIBAN1, CCDC172, ZNF800, NFYC, USP24, EYA4, IL1RAP, SLC25A26, ZCCHC7, MKI67, GLRX3, SOX13, NTN4, OR5M11, FBLIM1, TFAP2B, OR10T2, SH3BGRL2, PRDM5, MARCHF1, CIMAP2, IYD, OR2W3, CAMK2D, DRC8, RORC, CPQ, MAP3K7, EBF1, SLC16A1, TOX3, BTN2A1, ZC3H3, GRID1, PAFAH1B2, PAX5, DOCK2, MYO3A, IRX4, ADAMTS12, TNIK, INPP4B, SGCD, OR10D3, CITED2, RBM15, DGKG, LYPD6B, PKP4, PARD3B, KCTD8, PBX3, DYSF, ANKRD30A, C5orf47, AFF3, VPS50, CLDN16, MSANTD3, MUC17, ITGBL1, MYL10, CARMIL1, XPOT, NCK2, C6orf62, RAP1GDS1, ELL2, FGF12, ATP8B4, TTBK1, DENND2C, SLC35F1, PTPRZ1, KDM4C, TENM2, KLF10, FERMT2, TRDN, RGS7, ANXA1, PLEKHM3, RGS1, TENT5A, PRDM1, LRIT3, SNCAIP, PCDH10, CLYBL, CEP85L, HRG, CPS1, NMNAT3, LDB2, VEPH1, GPATCH2, OPCML, SLC24A3, PRAG1, FYCO1, TRPM3, PDHX, CROCC, THSD4, SLITRK6, EPHA10, ITGA4, NEDD9, CALU, WNT8A, FMN1, KHDRBS3, TFG, CACNA1A, CUX2, BMPR1B, ANK3, SNTB1, CADM2, MOBP, MYO18A, SLC61A1, FAHD2B, PCNX1, ASS1, DUSP23, NDUFAF2, CFAP69, TMEM45A, MPP7, GABBR2, TNFAIP8, CTSG, GRAMD1C, CCDC186, LEPR, KCNAB1, FGF14, IFRD1, ARL3, CTDSPL, OR8D2, CAP2, RRP12, SDK1, STAC, RNF145, SUSD5, EFEMP1, APBB2, SNAP47, DMRTA2, OBSCN, HTR4, TTC23L, HELT, SNX29, ADCY9, RGSL1, ELAPOR2, HIVEP2, C12orf42, PPP1R3C, CRYBG2, UTP11, ETV6, S100PBP, USP37, NRXN1, WDR17, TES, HPS3, CRYBG3, CYP2W1, RPN1, KRT14, SPAG16, CSTPP1, COL11A2, BICC1, MAPK9, DOCK1, ITPR2, SPATA17, CAP1, IGFN1, RANBP9, WNT5A, BBX, RNF220, PAMR1, NLRP14, GRIA4, PALM2AKAP2, KLHL31, MSGN1, SPOCK3, TMEM170B, C5orf46, CHMP7, FAT4, ENTPD1, PDCL2, ABCA12, RTN4, CHD9, CDKN1A, SRGAP2, WDR18, RAB6B, ITPR1, NCS1, OR9Q2, NR3C2, COA1, CDC7, TRPC6, CCDC146, CCDC39, MYBPC1, STIL, SNX7, CCDC15, TMOD3, NSG2, PLXNA1, SFMBT1, NFIA, GADL1, USP49, CLGN, PCYOX1, TRIM27, FAM13C, CRADD, SPMIP3, CNMD, EDARADD, ROBO1, TFB1M, PPP1R21, CACHD1, FBXW4, NTNG2, APAF1, CFAP221, GRK5, TMEM135, CACNB4, FLVCR1, SUCLG2, TRABD2B, TAF3, MAGI1, HERC1, COMMD10, LAMC3, CRB1, PLXNA4, CRYL1, LHFPL2, NTM, KIFAP3, UBE3B, FBP2, TTC13, NRXN2, THEMIS, A1CF, ERRFI1, CCDC149, ACOXL, BNC2, CEP112, FAM181B, FREM1, TTLL10, MYCL, DDHD1, DNASE1L3, EPHX1, SH2D4B, PCARE, NTNG1, GPD2, HACE1, IFT54, HOXC4, TGM4, PDE4B, CDKAL1, RGS17, DCLK2, RREB1, GLIS3, OR10H5, OTOR, SYPL2, KPLCE, ESRRB, EIF2AK3, SNX25, MLIP, WDR72, RPH3A, BMP8A, B3GAT2, CHCHD3, KANK3, RABGAP1L, SH3RF3, GSDME, MYL1, SIM1, RSRC1, OSCP1, KIF21B, EGLN3, TSGA10, LAMC1, TRIT1, AOAH, CA8, CER1, SLC26A7, XPR1, CPOX, TET3, TTC27, MSX2, PDE6D, PGBD5, MPZL2, YAF2, PFKM, SLCO3A1, CPNE4, ARHGEF33, BBS9, MAP3K1, ADAMTS9, DDX10, RSPO3, GDA, TINAG, ATOH8, GRB14, HLA-E, OR56B4, CCN4, PPTC7, COL12A1, UGGT2, ARHGEF28, SNX24, WSCD2, LRMDA, MOXD1, APLNR, KCNJ5, CNKSR3, DKK2, FAF1, RBPJ, LPP, SRPK2, ARHGAP12, POU2F3, ZMAT4, EXT1, PIPOX, NRG2, ZBTB7B, POU3F1, ZBTB16, CXXC5, ACOT4, UMAD1, CLMP, SETD5, TRIO, FHAD1, BCL11A, CFAP54, SF3A3, CLINT1, CD8A, KCNJ3, STAU2, ALCAM, OR1S1, GRIP1, LCE1C, ANKRD44, SPRR3, RYR2, IARS1, KIAA1549, ELF1, PCMT1, GRM7, TYW2, FNDC3B, TSEN15, OR13C5, HDAC2, PTX4, CHST3, TSHZ1, PPM1L, TGFBR3, HEXB, DPYD, RGS6, OR6X1, MYH15, ARMH1, C1orf52, ADAMTS20, PRKD1, ASZ1, ZNF438, UBTD1, SPRR1A, PCNX2, C3orf70, C4orf51, TCF4, CDH20, MAML2, SIAH3, UTP25, TMED4, ARHGAP32, IGSF21, MTARC2, GAD1, TAF1B, POU6F2, PIAS1, ILRUN, SH3GL3, SIPA1L2, ALDH1L1, DHCR24, UBR4, CCDC18, PDLIM5, DCDC2, RBM26, GPR158, VIRMA, R3HDML, LEMD2, GPN2, AGBL1, PHACTR1, LRP1B, KCNK2, POLD3, GAS7, COL6A3, LYZL1, AGMO, SLIT3, ACACB, NRDC, SCN2A, PRRX1, MMAA, CRACD, PPP2R2B, BHLHE40, TLR10, ITGA6, SAP30L, PNPT1, LDLRAD2, MIPOL1, ANXA9, CACNA1E, KCNH7, LASP1, TNR, SNX2, TGFB2, ACVRL1, NTRK2, DUSP8, NYAP2, HHAT, NBN, SEMA6A, SLC2A1, AOPEP, BMP5, NPW, FUT9, SORCS3, ABLIM2, DPP10, DNAI4, WASL, HEG1, TRPC7, SYT2, SP8, CACNA2D3, MGST1, FBXL7, DRD2, SYT6, XIRP2, MBL2, POLR2M, ZDHHC5, TLN1, HPSE2, SIK1, FAM135A, FAM117B, ZSWIM5, NNT, ARMH3, SYT14, THSD7A, L3MBTL3, ZNF407, AFG1L, GSDMC, RFX3, ANO7, PPP3CA, SKAP2, MDH1B, SLC7A6, CCDC167, PAPSS1, SELENOI, EVL, PTPRG, TFAP2A, XRCC5, OGDH, EYA1, FIBCD1, CCDC12, STX6, KCNMB3, CNNM1, MEOX2, KDM2B, NANS, CCDC50, CSRP1, CALN1, ZSWIM6, FMN2, SAMD12, MAST4, PCDH17, USP48, KCNN3, IL38, C4orf36, THADA, GNG4, MAP1B, PAPPA2, CD72, PLXDC2, IRF2, RABEPK, CDKN2C, APIP, POLE4, COL21A1, CFAP77, KCNH1, EDEM3, GPR39, SEC23B, PARP8, EML6, ZFAT, PAK1, NR3C1, ABCC5, RIC1, CDH11, ANGPT1, FBXO28, BEND4, SORBS2, SMYD2, ECEL1, DYNC1I1, CDKL2, RSL24D1, COBLL1, ADCY2, RBM47, POU3F2, SNRNP40, NEB, TRIM71, CDH2, NOX3, CLCN1, ROR2, LRBA, PRIM2, CRTC2, TNS1, FCGBP, DMRT3, UBQLN4, KRT74, BRSK2, MEAK7, RALYL, SLC15A2, MYSM1, BCKDHB, CD101, ATP7B, PPA1, HIBADH, TAGLN3, PAX3, SLC9A9, UTRN, MUC2, SH2D1B, OSBPL3, PAPPA, SERTAD2, DSTYK, GABRA1, GCA, IQCE, DOK7, ALK, XPO6, EPHA8, MEF2D, TMED5, PPP2R5E, EFHB, UNC79, TDRD3, DNER, NTF3, RANBP3L, SLC4A4, KIAA1217, MLF2, KCNG4, SNAP91, MIP, LRRN2, NELL2, EML5, TYRO3, HGF, SERPINI2, ALPK1, CMSS1, CDH6, PLXNA2, SERGEF, TRIM29, IMPDH1, CFAP44, KCNIP1, CEP41, ZFPM1, GATAD2B, GARIN1B, HGFAC, SLAIN2, TSC22D2, HSPG2, TRIQK, PDSS1, NKAIN3, AIG1, EXOC6, EIF2B5, IFIH1, CACNA1D, RBPMS, AKAP12, HR, MROH2A, KATNB1, CYP7B1, SRBD1, ABTB2, GRK7, OPRM1, XRCC4, TENM3, CHIT1, PPP1R18, CALD1, ABL1, YTHDC2, NBPF3, ARHGEF38, NPVF, EMCN, STX8, WDR43, PTPRQ, LSAMP, TDRD5, C10orf71, PTPN5, CTSH, AUTS2, OR52K1, PDZRN3, MDFI, MBNL2, RAD18, GRIK3, EFNA1, CDH23, NBEA, SLC22A14, CDH13, ZNF385D, COL5A2, PAX2, ST6GALNAC5, MEIS2, KCTD16, USP47, TENT5C, COPG1, GRID2IP, ARHGAP10, ANKRD35, CAND2, HLA-DOA, LINGO2, MSRB3, SHC3, HADHB, NRN1, CCNJL, FRMD4B, PLA2G4A, CSRNP3, ERCC3, OLA1, MEGF10, SUMF1, ANTXR1, ADAMTS3, ADGRB3, TMEM156, DSG1, KDM1B, KCNE4, ADGRL2, ASXL2, IQGAP2, FBXL17, HIBCH, CBLB, PDGFRL, C10orf90, RHOT1, PCDH9, ESYT2, METAP1D, NELL1, DNAJC5B, LPAR3, MED12L, FBXO41, BTBD9, RBFOX3, CDV3, AKT3, OR8K1, NDFIP1, EDN1, LIN28A, STARD3NL, RASAL1, TET1, GFRA1, CKAP5, TBX18, SYNGAP1, PPP1R9A, PREPL, CTBP2, SEMA5A, SPRED2, ROR1, UNC80, CDH12, RORA, EXOC4, CSPG5, SUCO, SERPING1, ST6GALNAC3, HNF4G, PTH2R, GBP3, CLASP2, NEK7, MAP3K5, GFPT2, WNK1, LRRIQ1, KIF4B, KCNMB2, WDR33, FAP, COLQ, GAREM2, KIDINS220, EPHA7, BSND, KCNK10, IFFO2, MSL2, ATP13A4, EML1, ANXA13, LAMA2, KLRD1, GALNT18, FA2H, CAPN2, MAP6, MEGF11, EPC2, SYNE2, EPB41L4B, WDR64, SPPL3, ANO4, EIF4E, TRAPPC12, MKLN1, PDE12, KSR1, BEST3, DAB2, SLC27A6, SPOCK1, HPSE, FAM114A2, MISO1, EHBP1, ACTA1, SLC22A1, ACP3, PAH, TAX1BP1, PPP4R4, EFR3A, OR1L8, GRM1, ALDH1A2, NCOA2, EEPD1, NEK4, SDK2, LMX1B, RASGEF1B, PARP11, NSMCE2, FEZ1, WWTR1, KIFBP, FAM131C, TRMT9B, PDZD2, ANKDD1B, ZFHX4, COL25A1, NRXN3, RAMP3, PIK3R3, TACC2, GABRB1, KLHL20, SNX18, MCTP1, KCNH2, ARHGEF3, MCPH1, MATN2, SORCS2, RAP1B, WWC2, MSI2, C8orf34, SMIM20, TIAM2, ODAD2, ADD2, DYNLT5, CGAS, NRG1, COL13A1, CCSER1, CEP85, SARDH, SPATA6, RBFOX1, CPN1, CADPS, MACF1, GPR75-ASB3, ICA1, CILK1, CWC22, MEIS1, HCRTR2, CNTN1, CYP4B1, CEP350, CHUK, TMEFF2, BMPER, LDAF1, GPR85, IL37, FOCAD, ADORA3, FAM185A, RUNX1T1, DNAJC11, FAM110D, IRAK2, PDE4D, KPNA1, FAT3, SLAMF1, FGGY, KCTD3, NCKAP1, CD34, CHAT, TLR3, NEIL2, PFKFB2, RBM20, ASCC3, G3BP2, SLC25A37, SLC25A13, LRRC4C, ONECUT1, PLXND1, CHIA, SEMA5B, PCM1, CTNNA2, NXPH1, CDK14, WWOX, TSNARE1, JADE2, MLLT3, KAT2B, SLC6A7, ORC3, DHX37, SAMD4A, EXOC6B, IL17RD, MIER1, TTC21A, RCC2, PSAT1, AFG2A, RASAL2, LY9, TEAD1, PRSS56, OTOG, TANK, BIN3, CLNK, IFT43, ZRANB3, PCDH7, UST, HAS3, KIT, CCDC85C, ERAP1, TTLL7, SCYL3, RPGRIP1L, ARMC3, KCNIP4, RGS7BP, RELN, KLHL5, PCSK5, FUCA1, BMP6, KLHDC10, SGMS1, SPATA7, ARID5B, ADAMTS2, SLC25A24, OPA1, RUNX2, ARHGAP20, KMO, DLC1, B4GALNT1, FOXE1, CHI3L2, ANXA3, ORC4, EPO, VPS53, HERPUD2, SYT1, ITGB6, PIP4K2A, PCLO, LYST, PTPRU, OR13F1, CELSR3, FAM171B, DDX60L, OSBPL6, ARAP2, HDAC5, NWD2, GRIA2, ALDH3B2, NTAQ1, PTPRK, ADGRL4, GSG1L, NKAIN1, CCDC88A, KCNK3, KIF6, CHD1L, FYTTD1, ERO1B, MARCHF8, NSUN7, BATF, GALNT15, PTCRA, RNF130, COG5, ATXN7L1, TLL2, IQGAP3, RP9, ABTB3, PPFIA4, ESR1, LMBRD1, CHD7, SEPTIN11, MRRF, CIROZ, ARL15, DPYSL2, DIS3L2, PSD3, FANCL, TPH2, RAB10, FGFR1, TRPS1, HPS5, GBE1, CCDC66, PPIG, YTHDF2, VPS45, ATG4C, FHIP2A, RARB, CAMK2B, PARL, CTSB, IL22RA1, KIF27, SLC31A1, RAP1A, PI16, KCNIP3, SLC8A1, DUSP6, CHSY1, STARD13, DMRT1, INSIG2, FNIP2, YWHAG, FSHR, NKAIN2, CAVIN2, PIK3C2A, FBXO36, CTTNBP2NL, PLEKHH1, GPC6, GRIK4, ZNF141, GRK4, PREX2, CELF2, GLI3, SMYD3, CERKL, VPS41, CNOT4, SEMA3A, DUSP29, TCF7L2, SH3D19, STRIP2, RBMXL2, NR4A2, ACTR1B, SPINK5, NHLH2, SP4, SLC60A1, TSLIG3A, PRKN, SVEP1, STMN2, CFDP1, DDX59, ADGB, FRRS1, UBL3, ZBTB18, SMC6, GTPBP10, NDUFS4, CLDN10, GABRG2, SMAD6, UIMC1, THSD7B, STX18, ACTN1, TRPC4, PTN, ESRRG, ADAMTSL3, LHX4, ZPLD1, IDO2, PM20D1, C1orf87, NUDCD3, PTPN14, LPIN1, ATP10B, DBX2, C1orf94, VWF, PIGQ, EML4, MDFIC, SH3BP5, RNF183, SPTBN1, KCTD15, ITPKB, ATF2, MIS18BP1, NPNT, TMEM229B, E2F2, COL8A1, SH3GL2, ATAD2B, JAZF1, GPR156, NR6A1, PRKCE, CNTN3, LIAS, C6orf132, CWC27, OTP, ERC2, SRGAP3, OLFM3, PPP2R5B, COL11A1, SYPL1, NDST4, INSL6, ULK3, WDFY1, AGPAT4, ZNF462, EPHA5, SMOC1, DMRT2, NAA15, GLT6D1, TMC7, PPARG, TMEM207, R3HCC1, OR8A1, EXTL1, DEPTOR, AFAP1L2, TTC22, GLYATL3, TMEM64, CACNA1C, SNX1, PDSS2, SLC44A3, KIF24, FGF5, MCMDC2, ST8SIA6, C12orf75, ELP1, ROBO2, MYO10, MPDZ, ARID1B, DLX1, UBE2E3, C8A, SLC26A9, ADPGK, HIVEP3, GALNT10, MTF2, SASS6, OR52J3, DCC, CDH10, ZDHHC17, ANXA5, CNTNAP2, RFX8, RET, NCAPG, FAM171A1, MAP2K5, RCAN2, RELT, ADGRG6, STPG2, ZFR, CRTAC1, TBL1XR1, F13A1, ASIC2, VIT, TAFA1, KHDRBS2, CSGALNACT2, AKAP9, PURA, MITF, SAAL1, LARP1, OR13D1, RBM19, CREB5, ANXA11, AGBL4, OSBPL10, TMEM163, FRAS1, PARD3, ACOT11, KCNJ12, ITGA1, MBD5, OR5M10, CDH18, ERBB4, FLI1, SEC24D, DUSP5, FOXP2, SCARA5, CAMK4, RNF180, TOX, NUCB2, MAP3K13, MRO, CUX1, GALNTL6, ABCA4, FAIM2, PROM1, NAALADL2, TNS4, GFI1, DYNC2LI1, TCERG1L, LRRC7, RAP1GAP, FAM110B, EPHB2, ATG10, RAB2A, COL22A1, PAAF1, NUB1, NRCAM, DPY19L4, TENM4, GPM6A, COL24A1, NACA, PLA2R1, DNAH11, PLEKHG1, OR4D6, MFSD2A, FAT2, KIF5C, BIRC6, CTNND2, FBXO3, CYFIP1, COG6, SNX19, EGF, CAPZB, BLTP1, FARP1, MAGEF1, NEXN, TAFA4
